Paper: PMC12092976
Gene lists read by software from the paper's tables and supplementary files (Rummagene). Names were converted to human gene symbols, whatever the organism studied; row order is not kept.

Column: jpsa-62-2025016.nxml-Table_1-Gene
Genes (10): AQP2 FASN AQP3 NPY AQP1 MAP1LC3B CPT1B POMC CPT1A RPS17
